Paper: PMC13522193
Gene lists read by software from the paper's tables and supplementary files (Rummagene). Names were converted to human gene symbols, whatever the organism studied; row order is not kept.

Column: Supplementary_file_1.docx-2-Original_Cost
Genes (8): C9 C12orf57 C5 C7 C4A C2 C6 C3
